Paper: PMC12483906
Source: Rummagene, which extracts columns of genes from supplementary tables. Genes are given as human symbols even where the study used another organism, and not in the table's order.

Column: fgene-16-1631060.nxml-TABLE_2-Erb-B2
Genes (5): CCND1 KIT PIK3CA PTEN VEGFA

Column: fgene-16-1631060.nxml-TABLE_4-Gene
Genes (6): IL9 KIT MUC16 PIK3CA TP53 VEGFA

Column: fgene-16-1631060.nxml-TABLE_6-Group
Genes (10): CCND1 ERBB2 IL9 KIT MUC16 NAAA PIK3CA PTEN TP53 VEGFA
